Paper: PMC4319165
Gene lists read by software from the paper's tables and supplementary files (Rummagene). Names were converted to human gene symbols, whatever the organism studied; row order is not kept.

Column: srep08300-s1.pdf-13-Unnamed_1
Caption: Supplementary InformationSupplementary information
Genes (10): PTEN, NF1, TSC2, WT1, DMD, APC, HBB, RB1, TSC1, BRCA2

Column: srep08300-s1.pdf-13-Unnamed_5
Caption: Supplementary InformationSupplementary information
Genes (17): HEXA, LHCGR, CHRNE, AVPR2, PAX6, PRKN, OCA2, ATP7A, VWF, PKLR, PREPL, GLI3, MLH1, SALL4, GBE1, FBN1, PKHD1
